Paper: PMC12120731
Gene lists read by software from the paper's tables and supplementary files (Rummagene). Names were converted to human gene symbols, whatever the organism studied; row order is not kept.

Column: ADVS-12-2413161-s001.pdf-29-Gene
Genes (29): MAP2, SLC30A8, TSC22D1, DDX17, INS, PCSK1, SSBP2, RPS9, FBXO17, MYL6, KLF10, RPL13, CPE, HMGB1, RPS7, PPP1CB, FXYD2, CD47, MT2A, EIF3H, MRAP2, APLP2, ALCAM, RHOBTB3, SERF2, RIN2, COPA, CCDC12, TTR

Column: ADVS-12-2413161-s001.pdf-36-Gene
Genes (6): GAPDH, ATF4, WFS1, XBP1, EIF2AK3, HSPA5
